Paper: PMC9925769
Gene lists read by software from the paper's tables and supplementary files (Rummagene). Names were converted to human gene symbols, whatever the organism studied; row order is not kept.

Column: 41523_2023_508_MOESM1_ESM.xlsx-Sheet1-TARGET_2
Caption: trials are represented. The complete list of targets is available in online Supplementary Table **1**  Supplementary Material
Genes (29): ALCAM CD27 CD38 CD40 CD70 CD80 CSF1 CSF1R CTLA4 CXCR1 ERBB2 ERBB3 FLT3 ICOS IDO1 KDR LAG3 MFN2 MUC1 NRP1 NT5E PTK7 TIGIT TLR2 TLR3 TLR7 TNFRSF18 TNFRSF4 VTCN1
